Paper: PMC5703543
Source: Rummagene, which extracts columns of genes from supplementary tables. Genes are given as human symbols even where the study used another organism, and not in the table's order.

Column: pone.0188333.s001.xlsx-PV2-Vero-1A-NTC; pone.0188333.s001.xlsx-IAV-Vero-1C-Unnamed_0; pone.0188333.s001.xlsx-EV71-Vero-2A-Unnamed_0; pone.0188333.s001.xlsx-EV-71-HEp2c-2B-Unnamed_0; pone.0188333.s001.xlsx-HAV-Vero-2C-Unnamed_0; and 11 more
Caption: data used to summarize data shown in Figs 1–5 is available as supplementary data (**S1 Fig**)  Raw viral titers/ absorbance values for all figures in the manuscript.Supplementary excel file contains all raw data from viral titer assays in this manuscript. All assays were done in multiple technical replicates with either two or three biological replicates. Each worksheet summarizes fold change in viral titers relative to NTC for Vero and /or HEp-2 cells. Worksheet labels indicate virus-cell line-Figure panel.(XLSX)  Click here for additional data file
Genes (18): BTN2A1, CCNP, COQ9, EMX2, EP300, FGF2, GCGR, NAT9, NDUFA9, NEU2, PLA2G1B, PYCR1, RAD51AP1, SEC61G, STRADA, SVOPL, ZFYVE9, ZNF205

Column: pone.0188333.s001.xlsx-RV3-ELISA-1B-Unnamed_0
Genes (20): BTN2A1, CCNP, COQ9, EMX2, EP300, FGF2, GCGR, LRGUK, NAT9, NDUFA9, NEU2, PLA2G1B, PYCR1, RAD51AP1, SEC61G, STRADA, SVOPL, WDR62, ZFYVE9, ZNF205
